Source: Rummagene, which extracts columns of genes from supplementary tables. Genes are given as human symbols even where the study used another organism, and not in the table's order.

Genes (26): CCL5, OPCML, MYCT1, RARRES2, MOB3B, TXNIP, SOX4, ID1, SERPINE1, PLOD2, EFEMP1, STC1, PTPRR, KCTD16, TGFBI, NPR3, LRRC15, VTN, MMP2, AMIGO2, NDRG1, TGFB2, BMP4, CXCL5, LOX, ANGPTL4
Column: 41419_2022_4506_MOESM9_ESM.xlsx-Sheet1-Supplementary_Table_8_Upregulated_and_downregulated_genes_in_LX-2_cells_after_incubation_with_ExoSW480_OE_compared_with_ExoSW480_OE_Ctrl
Caption: incubated with ExoHCT116 KD (Supplementary Table 7) and upregulated genes in CAFs incubated with ExoSW4**8**  Supplementary Table 8

Genes (25): NDRG1, AMIGO2, PTPRR, STC1, OPCML, EFEMP1, LRRC15, LOX, PLOD2, MYCT1, SERPINE1, MMP2, VTN, NPR3, CXCL5, TGFBI, SOX4, BMP4, KCTD16, RARRES2, ANGPTL4, TXNIP, MOB3B, TGFB2, CCL5
Column: 41419_2022_4506_MOESM9_ESM.xlsx-Sheet1-Unnamed_1
Caption: incubated with ExoHCT116 KD (Supplementary Table 7) and upregulated genes in CAFs incubated with ExoSW4**8**  Supplementary Table 8

Genes (12): ANGPTL4, TGFBI, BMP4, STC1, ID1, BHLHE40, MMP2, SERPINE1, NPR3, LOX, NDRG1, CXCL5
Column: 41419_2022_4506_MOESM8_ESM.xlsx-Sheet1-Supplementary_Table_7_Upregulated_and_downregulated_genes_in_LX-2_cells_after_incubation_with_ExoHCT116_KD_compared_with_ExoHCT116_KD_Ctrl
Caption: RNA-seq. By comparing the downregulated genes in CAFs incubated with ExoHCT116 KD (Supplementary Table **7**)  Supplementary Table 7

Genes (11): NPR3, LOX, STC1, TGFBI, BHLHE40, BMP4, MMP2, SERPINE1, CXCL5, ANGPTL4, NDRG1
Column: 41419_2022_4506_MOESM8_ESM.xlsx-Sheet1-Unnamed_1
Caption: RNA-seq. By comparing the downregulated genes in CAFs incubated with ExoHCT116 KD (Supplementary Table **7**)  Supplementary Table 7

Genes (177): SPRYD4, G6PD, L1CAM, MPP2, CCNA2, PDXP, PEAK1, DDX28, EMC3, PPIF, CCNC, RPF2, VDAC2, CYCS, MAP1B, SERPINB9, CFHR5, HLA-G, LRRC8E, MYL12A, DDX56, TK1, PES1, CDCA5, RNF2, DBN1, RRM1, ATP5MJ, PPME1, EMG1, FASN, PGK1, PTRH2, PCNX3, MAP4, CCS, UBALD1, GNB2, TOMM5, ZDHHC24, NME7, MFGE8, DUSP3, MICOS10, OSBPL3, DCAKD, ABLIM1, FAM76A, SNAP23, NOP16, BPNT2, MYL9, FTH1, RDH14, MSMO1, PLAT, KDELR3, CADM4, H1-1, PAK1IP1, TSPAN3, SOD2, IDI1, PMF1, INHBB, ZC3HC1, STMN1, FZD2, VKORC1, SPEG, ADD3, KRT86, GGA2, ACTN4, CSPG4, SH2D4A, NCOA1, GJA1, CALD1, SURF4, C12orf57, ATG4B, HGSNAT, CD276, RPL7L1, SERPINE1, PALS1, ACAT2, EBP, GPATCH2, GNE, PRTFDC1, BRD1, ALCAM, TMBIM6, FSTL1, RBM15B, H2BC26, SMTN, FOSL1, LIMA1, CTNNA1, TPM1, EPPK1, SULT1A2, ZNF579, LRP2, CD63, FRMD3, ITGA2, WDR74, UIMC1, ADI1, ACTC1, LRRC57, TNFRSF12A, CPA4, ANXA2, HMGA1, BUD23, SLC16A3, PNP, LASP1, CNN2, ANXA6, IRS1, PLXNA1, TPM2, ALDOA, ABCA12, LRRC14, SERPINB2, GDE1, CORO1B, TPM3, CTSL, FADS2, UBP1, PLS3, ALDOC, FLNA, ABITRAM, CETN3, ASNS, CCDC86, IGSF8, NOA1, NFKB2, TAGLN, GSTO1, MARCKS, IRF2BP2, ZNF658, CDKN2C, PLAUR, SLC2A1, COL1A2, ASB6, MED6, MYH9, GNAI2, LIMCH1, DAB2, MYL6, TRMT1, BASP1, CUTA, HMGCS1, ACTN1, ZNF574, GAR1, BRF1, AHNAK, TOMM34, AJUBA, MYH14, SLC25A5
Column: 41419_2022_4506_MOESM6_ESM.xlsx-Sheet1-Unnamed_1
Caption: The heat map of differentially expressed proteins was shown in Fig. 1C (Supplementary Table **5**)  Supplementary Table 5

Paper: PMC8758774
